Paper: PMC11030349
Gene lists read by software from the paper's tables and supplementary files (Rummagene). Names were converted to human gene symbols, whatever the organism studied; row order is not kept.

Column: NIHPP2024.04.06.588339v1-supplement-1.pdf-1-Unnamed_0
Genes (10): AKT1, CHUK, EGFR, IKBKB, MAPK14, PAK1, PRKCA, PTK2, PTK2B, SRC
